Paper: PMC12492912
Gene lists read by software from the paper's tables and supplementary files (Rummagene). Names were converted to human gene symbols, whatever the organism studied; row order is not kept.

Column: 12943_2025_2447_MOESM12_ESM.xlsx-Sheet2-Table_S2_The_list_of_potential_interacting_proteins_by_LC-MS_MS
Genes (269): ACACA, ACADM, ACTB, ALYREF, ARF3, ARF4, ARF5, ATP2A2, ATP5F1C, ATP5MF, ATP5MG, ATP5PO, AURKAIP1, C11orf98, C1orf35, CACYBP, CAND1, CCT3, CCT4, CCT5, CCT6A, CCT7, CIRBP, CNBP, COPA, COPG1, COXFA4, DARS1, DAZAP1, DCD, DDOST, DDX17, DDX21, DDX5, DDX56, DDX6, DHX36, DHX9, DNAJA1, DNAJA3, DPM1, DUSP12, EDF1, EEF1A1, EIF4G1, EIF4H, ELAVL1, EPRS1, FAM120A, FARSA, FAU, FBL, FEN1, FTSJ3, FUS, G3BP1, G3BP2, GH1, GNL3, H1-0, H1-10, H1-3, H2AC20, H2BC18, H2BC21, HADHA, HADHB, HLTF, HMCES, HMGB1, HMGB2, HMGB3, HNRNPA0, HNRNPA1, HNRNPA2B1, HNRNPA3, HNRNPAB, HNRNPD, HNRNPDL, HNRNPK, HNRNPL, HNRNPM, HNRNPR, HNRNPU, HNRNPUL2, HP1BP3, HRNR, HSD17B4, HSP90AB1, HSPA1B, HSPA5, HSPA8, HSPA9, HSPB1, HSPD1, IGF2BP3, ILF2, IMPDH2, KHDRBS1, KPLCE, KRT5, KRT6A, LBR, LLPH, LRRC59, MAGED2, MAGT1, MAP4, MATR3, MCM3, MCM7, MRPL24, MRPL47, MRPS15, MT-CO2, MTHFD1, MTREX, MYBBP1A, MYH9, MYL6, NDUFA10, NONO, NOP16, NOP56, NPM1, NTPCR, NUDT21, PARP1, PC, PCBP1, PCBP2, PCBP3, PCCA, PCCB, PCNA, PDHB, POLR2H, PPIB, PPP1CA, PRDX1, PSMC5, RACK1, RAN, RBM14, RBM3, RBM42, RBMX, RECQL, RNH1, RPA1, RPA3, RPL10, RPL10A, RPL11, RPL12, RPL13, RPL13A, RPL14, RPL15, RPL18, RPL18A, RPL19, RPL21, RPL22, RPL23, RPL23A, RPL24, RPL26, RPL26L1, RPL27, RPL27A, RPL28, RPL29, RPL30, RPL31, RPL32, RPL34, RPL35, RPL35A, RPL36, RPL36AL, RPL37, RPL37A, RPL38, RPL39, RPL5, RPL6, RPL7, RPL7A, RPL8, RPLP0, RPLP2, RPN1, RPN2, RPS10, RPS11, RPS12, RPS13, RPS14, RPS15A, RPS16, RPS17, RPS18, RPS19, RPS2, RPS20, RPS23, RPS24, RPS25, RPS26, RPS27, RPS27A, RPS29, RPS3, RPS5, RPS6, RPS7, RPS8, RPS9, RSL1D1, SEC61B, SERBP1, SFPQ, SFXN1, SHMT2, SLC25A11, SLC25A3, SLC25A5, SND1, SNRPD1, SNRPD2, SNRPD3, SNRPE, SQSTM1, SRP14, SRP68, SRP9, SRSF2, SRSF3, SRSF7, SSBP1, SSR4, STT3A, STT3B, SUB1, SURF4, SURF6, SYNCRIP, TARDBP, TCP1, TDP1, TECR, TMA7, TMEM33, TMPO, TREX1, TUBAL3, TUFM, TXN, U2AF1, U2AF2, UGDH, UQCRC2, WDR76, XRCC5, XRCC6, YBX1, YBX3, YTHDF2
